Paper: PMC4901276
Gene lists read by software from the paper's tables and supplementary files (Rummagene). Names were converted to human gene symbols, whatever the organism studied; row order is not kept.

Column: srep27822.nxml--Gene_Symbol
Caption: and 123 genes. After GO enrichment analysis, some genes associated with fat were identified (**Table 3**)  Genes associated with fat identified as located in CNVRs22,069,0926RXRAKLF11ADD1FASNPPP1CAPDGFA2,523,294PEX61,845,573
Genes (7): PPP1CA, ADD1, PDGFA, FASN, KLF11, RXRA, PEX6
